Paper: PMC12730267
Source: Rummagene, which extracts columns of genes from supplementary tables. Genes are given as human symbols even where the study used another organism, and not in the table's order.

Column: biomedicines-13-02910.nxml-Table_4-Tested_Parameter
Genes (5): MMP10, MMP26, MMP3, MMP7, MUC16
